Paper: PMC5821952
Source: Rummagene, which extracts columns of genes from supplementary tables. Genes are given as human symbols even where the study used another organism, and not in the table's order.

Column: OMCL2018-1617202.nxml--Gene
Genes (5): TBP, SLC2A4, HPRT1, PPARA, ACTB
